Paper: PMC10561395 (part 2 of 4)
Source: Rummagene, which extracts columns of genes from supplementary tables. Genes are given as human symbols even where the study used another organism, and not in the table's order.

Column: Table_4.xlsx-Cluster7Mye-HGNC_symbol
Caption: Analysis of gene expression was performed using Seurat v**4**  Click here for additional data file
Genes (495): SELENBP1, CCN2, SNAI2, FGFR2, SGMS2, UTRN, KLF9, RAMP2, SCARA3, AQP3, SRGAP1, CXCL12, PRICKLE1, S100A16, APOD, EBF2, COL1A2, SDC1, CCN5, SMOC2, COL12A1, SVEP1, LHFPL2, UACA, COL16A1, CCND2, CHD9, CYRIA, FMO1, PTPN13, KHDRBS3, STX2, FCGR2B, LAMA4, BMP2, MRC2, KLF5, HOPX, YTHDC2, ITGBL1, SFRP1, KLHL21, ARID5B, SH3D19, ARHGAP29, ELOVL7, GASK1A, ID1, SQLE, DPT, PROCR, LIMA1, P3H3, ECM2, CCND1, FAM43A, AK1, CNTFR, TNRC6C, IGFBP6, ZBTB10, POSTN, COL3A1, EHBP1, TPPP3, PODN, GGT5, RNASE4, TMEM52, EFHD1, LIMCH1, RCN1, MSX1, AEBP1, CLEC11A, GPC1, RAB13, MMP19, ADM, SEMA3C, MGMT, CCL24, TCEA2, LONRF3, FLNC, MEDAG, ADAMTS2, PDGFRB, LENG9, CTSS, FRZB, LRRC17, KAZALD1, TRIM25, SERTAD2, FBLN2, ACTN1, PTX3, CRY2, LAPTM5, TGFB2, LOX, MFAP4, ACKR3, F2RL2, ABCA8, GNG11, SOS2, TMED3, KLF13, ARL13B, IL11RA, PCDH19, FBN1, AKAP12, CAVIN3, PDPN, ID3, OPCML, CYP7A1, PGM5, PRRX1, ALDH1A2, SOX9, DSTN, DNAJA4, PAPSS2, IL1R1, CCDC80, CCN1, RCAN1, THBS2, IRX2, ACTG1, TNXB, MRC1, IGFBP2, CLU, SERPINH1, CCDC160, LAMB1, OGN, HMGN3, ADGRD1, CYGB, ASXL1, SLC38A10, AGTR1, NID2, PTGIS, SRPX, GJA1, NBL1, SMC4, UCK2, ERRFI1, ETV1, ALDH9A1, PPIF, NFATC2, CFD, HES1, AOX1, TM4SF1, COL4A2, CARHSP1, LUZP1, OSMR, LGALS3, HTRA1, IPMK, ASPN, COL6A1, SPTBN1, EFEMP1, PRDX5, KLF3, FLRT2, COL14A1, ADAMTS4, DYRK3, CSRP2, CD163, PCOLCE, FOXO3, CAMK2N1, ZBTB16, WDR44, F3, PTN, CRISPLD2, CCR5, AR, GSN, DBN1, RARRES2, ALDH1A3, SOD3, LAPTM4B, FAM20A, OLFML2A, CAT, PCOLCE2, LAMC1, P4HA2, ID4, FCN2, SAT1, VIM, SHOX2, CXCL14, IL6ST, ADORA2B, MMP2, GSPT2, ARHGAP42, C1QTNF1, LPL, ZBTB38, RBPMS, TMEM150C, DHRS4, MAGED1, TGFBR3, RCN3, TBX3, GPX3, UGDH, DKK2, COX4I2, ABCA6, MTUS1, DUSP4, CACNA2D1, ADAMTS5, FSTL3, HBEGF, GK5, GNAI1, BAG3, SLC26A2, GPM6B, RRBP1, GAS6, GPC3, C1QB, FABP5, BAMBI, RARRES1, CTHRC1, TCIM, FRMD6, ARSK, POLM, CRYBG3, PARD3, NUPR1, C7, LTC4S, ARC, CAV2, FAM167B, LOXL2, SEPTIN11, PLPP1, BAG2, ZBTB20, IRX3, PEBP4, KANK2, PAWR, ZNF395, IGFBP7, OMD, CBR3, THY1, LTBP4, ENDOD1, VCAN, DIAPH2, CYP2U1, CCL8, IGFBP5, SPARC, TRIB3, CIART, NFIX, PLEKHA5, SMARCA1, SELENOM, SLC39A8, NFIB, TUBB6, FAM107A, CGREF1, CSF1, WDR86, COL6A3, PDGFD, S100A6, CDC42EP4, ARHGAP21, KIF1B, FSTL1, CPZ, CRABP2, NTRK2, HSD11B1, ROBO1, PHLDB1, PYCR1, MDFI, MMP23B, TFPI2, EPHB3, SERPINE2, BGN, PLAC9, ARNT, SPON1, SH3PXD2A, DCN, RBMS3, SFRP2, PLEKHF1, COL15A1, SRXN1, HEG1, DLC1, PCDH17, MGP, RORA, FKBP7, DST, CDH11, MARCKS, NHERF2, LARP6, FGFR1, FMO2, ATXN7, LDLR, DAG1, PDE4A, SAMHD1, ZNF503, ANGPTL2, PDLIM4, LUM, POP7, SNX18, EMP2, CCL14, MYO1B, NR2F2, APOE, ZFP36L2, IFI27, ABI3BP, CCSER2, CHPF, COL1A1, CSF1R, MFAP2, HEATR3, SPON2, C3, BMPER, PEAR1, SMAD7, MAN1A1, PMP22, FGF2, PRSS23, PDGFRA, P4HA3, IGF2, PID1, KIAA1217, ANKRD28, THBS1, LGALS1, THBS4, DAAM1, PTGFR, FBXO30, PPP1R1B, PDGFRL, CYP1B1, CHRDL1, TENT5A, HILPDA, FHL1, CTSC, MAP1B, CNN3, TCN2, CAV1, S100A10, CPXM1, ST3GAL1, PGRMC1, GNPNAT1, MDK, CLDN11, BBX, MACF1, PTPN12, KLF4, HAS2, ANPEP, LMNA, PPM1D, VASN, GCK, ADAMTS10, PLAU, ACER3, KLF11, FMOD, ETS1, SERPINF1, AKR1C1, CHST7, TIMP2, ADAM12, FGF10, F2R, SVIL, ZCCHC24, GALK2, PRICKLE2, APBB2, PLXDC2, FZD1, PLPP3, TRIM47, TSKU, PARD3B, UAP1, CA8, ADD3, MAPRE2, FOLR2, SERPING1, LONRF2, GFPT2, PMEPA1, KIAA0513, MSC, CCL19, ZBTB44, PTGES, MMP27, RHOJ, SFRP4, EEIG1, CLEC14A, NEGR1, DYRK2, C1QA, LIMS2, C1QC, ANGPTL4, MFRP, HSPB6, DIPK2A, FBLN1, MXI1, SNAI1, CD248, FKBP10, TGFBR2, EBF1, TNFRSF12A, PPL, EVA1A, HSD3B7, TPM4, GEM, GFRA2, CALD1, COL5A3, ITGB3, FBLN5, MAP1A, SSPN, GRIA2, COL5A2, ITIH4, IGF1, TPM1, CFI, TMEM100, TIMP3

Column: Table_1.xlsx-QC_Genes-Human_Ortholog
Caption: 18 mitochondrial genes set at <10% representation and <1% representation of Hemoglobin Beta ( **Supplementary Table 1**)  Click here for additional data file
Genes (18): MT-ND4L, GRPEL2, DARS2, PARS2, SSBP1, YARS2, AARS2, MRPS12, MT-CO3, MT-ND3, MT-CO1, MT-ATP6, HBB, MT-ND5, MT-ND2, MT-ND6, MT-ND4, MT-ND1

Column: Table_1.xlsx-CellMarkers-HGNC_Symbol
Caption: 18 mitochondrial genes set at <10% representation and <1% representation of Hemoglobin Beta ( **Supplementary Table 1**)  Click here for additional data file
Genes (22): RGS5, CDH5, NCAM1, DES, CD3E, MMP2, CXCL8, S100A1, TGM3, ACTA2, PECAM1, SIRPA, COL1A2, S100A12, SOX10, COL1A1, CSF1R, CD3D, DCN, GPR183, TAGLN, FCGR3A

Column: Table_3.xlsx-Fibroblasts_TvN-HGNC_symbol
Caption: expressed in >20% of the cluster, with |logFC| >0.25, and adjusted p-value <0.05 ( **Supplementary Tables 3**)  Click here for additional data file
Genes (1243): RRP15, ITGA5, RPS13, SELENOM, CDC40, TRIB3, RPL37A, TOB1, AR, SKIC3, UBC, FAM43A, ITGBL1, PLPP3, NECAB1, NXT1, TOPORS, SLC38A5, HNRNPAB, EIF3H, UBE2E3, CCT6A, PTN, CMIP, ZFP2, DCN, JMJD1C, UBE2D3, TXNL1, PKD1, NR4A1, SON, RPLP0, MFRP, DBNDD2, MRC2, CGREF1, MMP2, ST3GAL1, BIRC3, CD34, KLF9, FBLN1, ACSL5, PRPF19, FABP4, RHOQ, EMP1, IQGAP1, YAE1, MTPN, RPL27, MARK1, PTTG1IP, ASAP1, OSMR, DBI, HNRNPC, STIP1, RIOK1, CDC42EP4, NAA30, VCAN, WTAP, FGR, EMC10, PRELP, FOSL2, RPS12, PTBP1, ZBTB16, MDFI, OLFML2A, OSR1, ADAM12, GRN, MMP14, GALNT1, SOD3, TRIM8, C4A, HSPE1, GPSM2, CXXC5, NPM1, GNPNAT1, C1QTNF2, ADGRD1, TF, SFPQ, OMD, CCT4, RPS19, HSPB6, PFKL, GALNT5, IGF2, KHDRBS3, RPN2, HBEGF, EIF3J, POLR1F, MFAP4, MRPS34, IFI6, NFKBIA, HSPA5, AKAP12, HSPB1, PPIB, WNK1, MAP4K4, VEGFC, CYBRD1, SLC16A7, TOB2, ADAMTSL4, TMEM11, CRYAB, BRIX1, SLC4A7, HTRA1, PLBD2, CYCS, UBTD2, COL6A1, PPIF, GRIA2, AXL, VPS13C, PPP1R15B, PPARG, EIF2S2, RPS29, PDK4, STMN1, SIK1, SLC31A1, PLP2, RPL35A, FLRT2, MAGT1, MKNK2, URI1, CAST, FBXO33, HNRNPD, MRGPRF, CCT8, NIFK, TP53I13, RNASET2, U2AF1, CDV3, SETD2, HECTD1, MFAP2, HNRNPM, LIFR, SEMA3E, LUZP1, SEMA3C, ALDH1A2, SCPEP1, KIAA1191, PSMC6, NEGR1, VCAM1, PRRX1, HEPACAM, ERH, PRICKLE2, YBX3, GASK1A, SDCBP, PSME1, ARL6IP5, COL5A3, U2SURP, PRSS23, USP2, NDUFS4, YBX1, SYNE2, CTSC, PPP4R2, HAPSTR1, GCH1, SMNDC1, GDF1, TOP1, CHD1, NR2F2, SDC2, CSF1, EEF1B2, TRA2B, RXFP2, MTDH, ARL5B, CFD, PTGFRN, SCARA3, CDK12, F2RL2, TIPE3, DYNLL2, C12orf57, HMGN3, APCDD1, MT-ND6, NT5DC2, RPS16, ITPKC, NFKB1, AEBP1, SPR, GK5, ZNF326, C1QBP, IL6ST, RPL24, MT-ND3, NIBAN1, RANBP1, MET, PRP4K, RPS5, TUBB2B, GNL3, SSB, C1QTNF6, AMD1, CYTH1, RPL27A, ZCCHC2, SYNJ2, CRK, LRRC17, DDX3X, RPS3A, COL1A1, CYP27A1, CYP1B1, ALDH9A1, RPLP2, PCDH17, POFUT2, CD22, ZDBF2, SIAH2, UBE2K, NOCT, ADAMTS2, EIF5B, LAMB1, KANSL2, RPL34, RDH10, HK1, DCUN1D5, SOX8, BMP7, SELENOP, CCND2, DCTPP1, ATP5F1E, TUBA1B, RPS9, DDX18, SLC41A1, KDELR1, LDHB, TXNIP, ID1, HIPK1, COL18A1, PLS3, GLMP, FBLN2, ASPN, PMP22, ASPH, PLAGL1, CDH13, TET2, CDH11, P3H1, FBN1, ETV3, DNAJB6, CEBPZ, MAT2A, CXCL14, LAT2, FMOD, TGFB1, FKBP5, GSTM3, HSPA8, PPP1R14A, CA8, ADAM15, UBASH3B, TMED9, UBXN1, LAMB2, PLD3, EIF4E, SEC61A1, HINT1, SMPDL3A, RAP1B, NKD1, SLC7A5, BAZ1A, RPL7, FCN2, RPL26, CILP, NENF, MMP27, CTHRC1, COL6A3, YWHAQ, GTF2B, SRSF7, UAP1, CST3, RCAN1, FBL, RPS4X, ROR2, THBS2, EHD1, BMPER, COPZ2, CD59, CNN3, SPRY4, PDGFRL, ACTG1, COX7B, LMAN1, GNAI2, SELENBP1, DDX21, SEC24D, ARNT, GLS, PABPN1, MAPK12, BLOC1S1, GPX1, COL3A1, SNRPC, ADD3, FOLR2, KCNE4, HSD17B7, CPXM1, SRRM2, P3H4, MAMDC2, ARSK, SPON2, ATF3, KHSRP, DEPDC1B, CPXM2, YY1, SGMS2, CXCL6, EIF3L, FASN, VEGFD, NOPCHAP1, LUC7L3, ADAMTS4, SLC25A5, IGFBP2, HNRNPU, NREP, TLE4, MPHOSPH10, MT-ND5, DNAJA2, NOP2, SVIL, SLC20A1, ATF4, BZW2, LAP3, NOL9, CPQ, PGM5, PTPN1, ZBTB1, ROBO1, IGF1, SQLE, RNF180, OLFML1, RPL4, FZD4, CASP10, MYL12A, LAMP1, SNAI2, RNF13, ATP13A3, TNRC6C, ATP2A2, PTGIS, NR4A3, OS9, COX8A, PRRC1, CTNNB1, RPS11, ATP1B1, FOSL1, FN1, ATRAID, IL6, CD248, TGIF1, PLK2, MGST3, IDUA, MYOC, FURIN, HSPH1, SERPINF1, FBLN5, PAK1IP1, GSPT2, ATP2B4, NACA, COL11A1, MPHOSPH8, ST13, TXNDC5, CAMK2D, NFIC, NIP7, NAA50, ETF1, IPMK, KLF3, CCDC160, LY6E, RPS20, COL6A6, RFNG, TSC22D3, OTUD4, ZSWIM6, RPL23, BAG3, CTSA, ZNF703, WDR86, POLR1C, TXLNG, SCARA5, DDAH2, GPX4, CCPG1, TPST1, ADCYAP1R1, TNPO1, LGALS1, DNASE1L1, ALDH1A3, ADAMTS1, GADD45A, FAXDC2, ABHD5, XKR8, IFI27, TAGLN, ABLIM1, ALDH2, TYROBP, POLR1D, IRF1, TRIM56, UBR5, UBL5, NDUFB4, CLTA, FKBP7, FGF2, ACER3, RPL30, SEMA3D, CHST7, NR4A2, ZNF16, ICAM1, STXBP6, EIF1B, ARHGEF25, SEC13, COL1A2, CPZ, ARHGDIA, MAFF, PSMB2, H2AZ1, ACSL4, LMF2, SGCE, HSF4, SPRED1, PHLDA2, FGF10, RACK1, OTULINL, UBE3A, GRIA4, SRSF2, GABARAP, RASL12, COX4I2, OLFM2, SLIT3, PDE4A, RSL1D1, PRKAR1A, POSTN, EHBP1, LDLR, ECM2, SERPINE2, PABPC4, CEBPD, TLNRD1, TMEM52, PRRC2C, RPL5, RTF1, NID2, GPC1, HNRNPA2B1, CCDC80, B4GALT6, SASH1, EIF2AK2, RCN3, ACAT2, RPL37, DPYSL2, F3, MATR3, SRM, WDR12, BZW1, PFKP, LTBP4, PIK3R1, CEBPB, MSX1, MIDN, TPM3, C1orf52, PPIA, RPL28, HSPA9, FOS, HAS1, JARID2, TMEM45A, SHISA4, PTGES3, FRZB, EGR1, SH3BGRL3, NFASC, FKBP4, FAP, TMEM100, PRDX5, A2M, CPSF6, TCIM, NR2F6, CAPG, NUCB1, HNRNPK, LTC4S, LMNA, VDAC2, IL11RA, CREB5, PDGFRB, GPRC5A, GPAA1, ITFG1, EBF2, CSNK1A1, RAN, SPARCL1, GPBP1, ELOB, POLR2F, CFAP69, SCARB2, CREG1, TNXB, SLC44A2, PDE4B, CLSTN1, PLAU, LGALS3BP, PDCD4, PALM2AKAP2, EIF3A, SAP18, CHID1, FUS, QPCT, TMEM150C, UGCG, KDELR3, GGT5, NDEL1, IL4R, PPP4R3A, ELF1, CDC42EP2, SFRP4, EPDR1, THBS3, TMSB4X, EIF4A1, ERLEC1, KIF1B, B2M, PYCR1, SRSF1, DSTN, EIF3E, ASAP2, RNF19B, ZC3H14, SEMA7A, HNRNPH1, SYNCRIP, HSD3B7, SH2D6, BTG1, JUNB, HDAC2, KLHL26, ANKRD10, SRSF10, PPP1R1B, NHERF2, HSD11B1, DNAJB4, PROCR, TENT5C, PCDH19, MED13, PLXDC1, SPSB1, YWHAZ, TCP1, CLMP, RPS24, TRIM25, NOLC1, FBLN7, RASSF8, EPB41L2, SGK1, SH3PXD2B, ANGPTL2, SKIL, EEF1A1, CCN5, UBB, LAPTM4B, RPS27L, TMEM63B, PITPNB, CACYBP, GADD45B, GAS7, RENBP, TRIM44, RBM14, ATRX, P4HB, SLC1A5, RELL1, FAM114A1, LIF, CNTFR, RPS27A, CCL2, SNAI1, SMOC1, LARP6, RPL7A, RPS28, PSME2, BPNT2, PGRMC1, CISD3, RPS15, RPS21, FKBP9, SMPD1, G3BP1, ANXA8, SNX9, DDX5, TXNRD1, MFAP5, SCP2, ESF1, ACTR3, RPL8, NAP1L1, PRR13, PLXDC2, ECM1, HK2, ARRDC2, CYGB, MAN2B1, TRAPPC5, SNRPD1, CDC26, NUCKS1, RPN1, LSM6, SDF4, BTG3, TMEM43, HS6ST1, IL1R1, LHFPL2, RHBDD2, PGM2L1, MAP1B, SH3BGRL, CYB561, RPS6, ZNF207, NBL1, ZNHIT1, RPS17, IRF2BP2, RASL11A, PLA2G7, EZR, PRMT1, CD83, JDP2, PDPN, GALNS, PNP, GALNT16, ANGPTL5, BDP1, OXCT1, ANKRD12, NUCLEOLIN, SRGN, MAGOHB, GALK2, ALDH1L2, NSD3, BUB3, SENP6, EEF1D, SESN3, TXN, RETREG1, LLPH, SLC2A3, TICAM1, CACNA2D1, ELOA, PITHD1, GJA1, HLA-DMB, ATP6V0D1, FXYD7, FCGRT, REEP5, MED4, IFITM3, IPO5, IGFBP7, NAF1, EML4, PRDX2, TCF4, GABARAPL1, GDAP2, P4HA2, BRWD1, PDCD5, RPL15, USP7, RPS23, FAM180A, ANPEP, PTMA, GSPT1, LSM3, TANGO2, FOSB, RPS8, CBR3, SNRPD2, CTSH, NPTX1, MARCHF2, KMT5A, FGFR1, PKD2, C17orf67, TFPI2, EIF2S1, BNIP3, STXBP3, AQP3, RPL21, FLNA, ZNF503, MRPS6, KLF4, LSG1, AGO2, S100A14, LYAR, OLFML2B, CUX1, EFNB1, RPL18, LRP10, CXCL2, HSPD1, ACKR3, SERTAD3, ATP2B1, RPS18, WNT11, RASGEF1B, P3H3, MYOF, ZC3H12A, HMCN1, CXCL16, PABPC1, DNAJC8, TMED4, COL12A1, KBTBD6, LGMN, ARPC1A, PUS7, HOPX, CCT2, CD109, NUP50, MAF, ASAH1, MYO1B, EFEMP1, PEAR1, MVP, RPL11, ARHGAP5, SERBP1, BUD23, BST2, TPT1, NT5E, TUBB6, PAQR9, MYDGF, VASH2, CD63, GATD1, SNX21, SLC43A2, ILK, SOX9, FABP5, CHRDL1, CLU, UNC119, BRI3, RNF149, RPS3, YTHDF2, NASP, TGFBR2, LSP1, ATP5MK, TMEM165, FAM3C, ARC, LRPAP1, ITIH4, RPL32, PTX3, REM1, NOP58, CITED2, RPL35, VEGFA, EIF1AX, FMO1, ARL6IP1, MRPL28, UBN1, RPL14, CCN2, CIART, UBE2S, RPL29, GLA, IL1RAP, METAP2, CLEC11A, ARGLU1, SLC39A6, C3, CERCAM, DNAJA1, UCK2, IRS1, C2, ARHGAP22, DYRK3, COL16A1, PFDN2, OSER1, SLC25A36, UQCC5, RPLP1, SEPTIN11, HIPK3, BDKRB2, YWHAH, IFNGR2, PPP1R2, ITGB3, NPM3, PPP1R15A, RPL23A, GNPDA1, WWTR1, ANXA1, EMP2, CELF2, HSD11B1L, MRPS26, RPS7, ZCCHC24, EBNA1BP2, PRDX4, MGMT, TCEA2, SPOCK1, PEDS1, APOD, ARHGDIB, FHL1, CKS2, CTR9, DAP, RPL38, DKC1, EBF1, CPED1, NFATC2, CLINT1, NANS, SPARC, TAF4B, RSL24D1, CXCL12, STAT1, ADM, HOXB2, CHPF, COPS8, ABCA6, A4GALT, FAM111A, DHRS4, SNRPB, EEF1E1, RIPK1, IGFBP5, KDM6B, COL15A1, PLTP, PARD3B, TMED3, RYBP, MFGE8, RNASE4, ODC1, MAN1A1, CMTM3, RNPS1, AGA, CAPZB, BMP1, TRMT112, COBLL1, RPL6, GATAD2A, FOXO1, BTF3, IGFBP6, PTGER4, WFDC1, ARID5B, CHD5, GLT8D2, ISG15, CNDP2, CHKA, GSN, GPC4, COL4A2, POLE4, COCH, DNMBP, SEPTIN9, VMP1, S100A4, SNRPA1, CRYL1, ILF2, DDX24, LOX, LRRC8A, RABAC1, DYNLT1, HNRNPF, CMTM8, LONRF3, CFLAR, OPCML, NRN1, HSF2, HEG1, DUSP1, ETS1, RARRES2, SLC38A10, GPNMB, CDKN1B, CHD3, GLUL, TSR1, SHC1, HEXA, PLSCR4, PPIC, CNBP, TAX1BP1, CLIP1, ADAMTS9, FERMT2, FGF13, ANGPTL1, RSPO3, LONRF2, WSB1, STK10, PAPPA2, SLC39A8, GFPT2, CALD1, RRAD, CTTN, TAF1D, RCN1, TSPAN5, HMGB1, RAP2B, CCSER2, ABL2, HOMER1, SERPINH1, ADORA2B, CCT5, BSCL2, MDK, ANGPT4, ELL2, NFKBIZ, SERPING1, KCNA1, RPL13, FBXO30, FLAD1, COL5A2, NUDC, GPC3, APOA1, OAZ1, USP10, FKBP10, SOD2, PIM1, RHOJ, SERPINE1, GFRA2, SAFB2, CCN1, RECK, NDRG2, NARS1, ABI3BP, RARA, PLIN2, MNDA, MGP, S100A6, DUSP6, TMED5, THBS1, NUFIP2, CLEC3B, SULT2A1, SBNO1, GALNT15, SNRPG, UGDH, ADAMTSL1, DYNLL1, SMARCA5, PRPF40A, C2CD4B, MMP19, IER5L, ARF4, LARP4, KCNK12, RUNX1, TPM1, GLRX, RBMXL1, RPL3, ADAMTS5, PSAP, SLC25A33, JAK2, PDLIM4, FNBP4, SERTAD1, PTPN18, NDUFB9, SNU13, TOMM20, MAP2K3, MAP3K8, SWI5, CFB, NRP1, S1PR1, NTRK2, SEMA3B, CCNY, HAPLN4, EMID1, MAOA, TGFB2, WIPI1, IFI44L, PRDX1, STPG4, IKBIP, TIMM8A, HSP90AB1, CAB39L, SP5, CTSB, PRDM2, KLHL21, LAMA4, THY1, GPX3, RPL17-C18orf32, SEPTIN7, PCBP2, SERPINB6, RGCC, PA2G4, B4GALNT1, G0S2, CD9, DKK2, CCDC88A, STK17A, TGFB1I1, ZRANB2, NUPR1, C1QTNF7, DUSP4, KTN1, FNDC1, MEDAG, SET, NOP56, CCL19, CRABP1, MRAP, TMA7, ARPC1B, CPE, CYSTM1, EIF4B, PHC2, BAG1, SMAD7, SRRM1, EIF4A2, IRF8, RPS25, CTSZ, KLF2, CAVIN3, NPC2, PDGFC, CTSD, TIMP2, ARRDC3, TIMP1

Column: Table_3.xlsx-Fibroblasts1_DEG-HGNC_symbol
Caption: expressed in >20% of the cluster, with |logFC| >0.25, and adjusted p-value <0.05 ( **Supplementary Tables 3**)  Click here for additional data file
Genes (556): CTSB, RAMP2, PELI1, NR4A3, MT-CO1, SPP1, COL14A1, SLC38A2, TNFSF9, ADIRF, AQP3, TNFSF15, CRABP2, JAG1, S100A6, SPARCL1, PHLDA2, ITGBL1, PDK4, MT-CO3, PODN, TFPI2, FABP4, REV3L, LTBP4, RASL11A, METRNL, RRAD, RPL10, CEBPB, THBS4, COXFA4L3, MDFI, ARID5B, PCSK1N, PDPN, ALCAM, ACKR3, RPS19, ITGB3, ANXA1, PLAU, TMEM52, OSMR, IGF2, MRC1, PARD3B, SMPDL3B, ECM1, DKK3, TNFAIP6, SPTY2D1, JMJD1C, GCK, CSF1, SPI1, MAP1B, PALMD, COX4I2, C4BPA, RPS8, MYOC, SAT1, WTAP, F13A1, RPL7A, PPP1R15A, TRA2B, PSAP, CD53, PRSS23, CBX4, SPON2, CD83, BFAR, FCN2, ADGRE5, POLR1F, FABP5, POP7, STK17B, NR4A2, CSRP2, SNX10, GALK2, ATP13A3, BIRC3, SGMS2, CITED2, FKBP10, CCNL1, CCDC80, TUBB6, NPC2, AEBP1, RPL11, MGP, LAPTM4B, CLDN11, GJA1, FOSL1, PDLIM1, FXYD3, UNC119, PPP1R1B, CTHRC1, FOSB, VWA1, FGF2, GRN, GNPNAT1, COL18A1, TIMP1, MKNK2, NPM1, SNAI2, CXCL14, PMAIP1, TRIB3, CYCS, STK10, LCP1, CCL3L1, CD86, ZNF503, HLA-DQA1, ROBO1, DDX18, TNFRSF12A, EIF4E, PPIF, ABHD5, MT-ND4, C1QA, CBLB, TSC22D3, SOX9, TMSB4X, MSMO1, LIMS2, GLRX, CRYAB, SFRP4, MYLIP, CNTFR, TGM3, LOXL2, MIA, PRDX5, IER5, SRGN, MTSS1, TICAM1, ID4, SERPING1, PRRG4, ANGPTL4, AKAP9, C4A, ACAT2, CDKN1B, CARHSP1, RPS27A, ATF3, RND3, DDX3X, IL1B, SLC3A2, ANGPT4, FAM43A, FCGR3A, NFKBIA, DUSP2, ARL5B, ZEB2, RGS16, PRELP, NR2F2, BRD2, TBX3, PLXDC1, LTBP1, BAG2, RNASE1, TM4SF1, TSC22D2, LIF, HLA-DMB, MT-ND4L, ABLIM1, EEF1A1, RPLP1, CCL21, ZC3H12A, ANKRD12, CXCL12, HBEGF, ACER3, MT-CO2, ETS2, HEPACAM, GSPT2, LAPTM5, RPL23, TGFBR2, ALDH9A1, LOX, RPS12, F3, LYAR, EVA1A, CACYBP, MT-ATP6, IGF1, LRRC8C, FGL2, MEF2C, PTN, ODC1, F2RL2, MS4A2, SRPX, SLC2A3, APOE, MARCKS, PLEK, COCH, CXCL10, CPEB2, ADAMTS1, MT-ND3, LGMN, PRKAR1A, MT-ND5, REL, AKAP13, EMP1, TMEM59L, FCGR2B, CLK1, ANXA8, ARRDC2, IFI6, AQP1, NFKBIZ, KAZALD1, SCRG1, SEMA3B, GIMAP1, SOCS3, TPT1, KLF10, LGALS3, GEM, GPRC5A, ZCCHC24, SRSF6, TSPO, PNRC1, HTRA1, HLA-DMA, SLC39A8, CSRNP1, FN1, CCNG2, CXCL8, DYRK3, CREBZF, RPS3A, PCF11, MGMT, CTR9, NIBAN1, ST3GAL1, COL5A3, MAT2A, ICOSLG, ZDBF2, RGS5, PHC2, OMD, SLAMF7, RAB8B, TAGLN, CDK2AP2, MDK, CCN2, FCER1G, RGS1, POSTN, ADGRD1, CD59, USP2, CEBPD, DLC1, YBX3, SOD2, TXN, FOS, MSN, BCLAF1, IL4R, APOD, IFRD1, IFIT1, PECAM1, UCK2, RPS15, PER1, IVNS1ABP, TMEM245, TRIM25, GPC3, HSPD1, PHACTR1, SCARB2, SQLE, MRAP, CHD2, CYP51A1, PDLIM4, IL6ST, ITIH5, CTSC, SOD3, PPP1R10, C6orf62, PLIN2, FBN1, S100A10, CD34, IFI27, COL4A2, KMT2E, ACKR1, DHRS4, ZBTB16, AIF1, CTSW, FXYD5, RESF1, DNAJB1, GSN, RPL37, RYBP, ATP1A1, IL6, CSF1R, WSB1, TXNRD1, ZFP36L1, PIK3AP1, CDKN1C, GFPT2, IQGAP1, SMS, RPS2, SIK1, FMOD, NFIL3, GJA4, MT-ND1, COL28A1, GPR183, CSRP1, SLA, STK4, FABP3, PDGFA, ZFP36L2, SULT2A1, IL1R1, CD163, AGO2, ATP6V0D1, RPL6, TYROBP, ADAM12, UBC, CYBRD1, ARID4A, RPLP0, PALM2AKAP2, PRDM1, VIM, FBLN2, MMP19, ITPKC, CCND2, EHBP1, PTPRC, CBR3, RPL32, TRAF1, CREM, MXD1, RSPO3, TOB2, SFRP1, ZFP36, BCL2A1, MYLK, CALM2, HILPDA, TOPORS, ADAMTS4, CNOT6L, CTSD, SF3B1, ASPN, TNFAIP3, NR4A1, ELL2, TPM2, TENT5C, CYP7A1, S100A4, KLHL15, ACTA2, SRXN1, EGR1, CDC42EP2, MAN1A1, S100A1, IRF1, A2M, PIK3R1, ADORA2B, IGFBP6, HLA-DRB1, CD48, AQP9, DBNDD2, CPM, HLA-DQB1, WFDC1, MAP2K3, MT-ND2, CLU, APOA1, HAS1, C1QB, RPS20, ID1, RPS7, STC2, SRSF2, MPHOSPH10, MEOX2, MCL1, MRC2, DUSP4, CD9, UAP1, TOB1, CRLF1, IER3, GSTM3, EIF4EBP1, IRF8, GLUL, CD68, FGFR2, IER5L, PDXK, TNXB, CPXM1, HMGN3, HLA-DRA, CREBRF, PCDH19, RASSF8, EZR, NUCLEOLIN, SRSF5, SEMA3C, CYSTM1, CHST3, CYP1B1, EIF1B, RSRC2, PLK2, CLEC3B, PRICKLE2, CTSL, ACTB, CCL5, IPMK, HSPB1, TPM1, FXYD1, ITIH4, AMOTL2, GADD45B, FLNA, TLR2, TRIB1, RSRP1, LAT2, ADM, RASD1, MT-CYB, THY1, IGFBP5, FGFR1, FXYD6, MFAP4, ARL4D, TXNIP, TINAGL1, IGFBP4, ARRDC3, RGS2, GK5, INTS6, KIF1B, JARID2, C2CD4B, HK2, CST3, CAVIN2, CHD4, SLIT3, RPL7, KLF9, CKS2, CD74, IL7R, MX2, LSMEM1, CPXM2, CXCR4, PTX3, CD248, KLF4, RNF121, LDHA, ZBTB10, TNIP1, TMEM100, TAMALIN, PLAUR, PDE4B, CSNK1E, GADD45A, CNN3, DDIT4, CAV1, EMP2, NLRP3, CXCL2, DNAJB4, CCN1, SPTBN1, ING2, COL12A1

Column: Table_3.xlsx-Fibroblasts2_DEG-HGNC_symbol
Caption: expressed in >20% of the cluster, with |logFC| >0.25, and adjusted p-value <0.05 ( **Supplementary Tables 3**)  Click here for additional data file
Genes (750): FHL1, IER3, ETV1, PPIF, CALD1, GPX3, AKAP12, CSF1R, CCDC88A, P4HA2, TOB1, TRIM25, FSTL3, CXCL2, APOA1, RYBP, CFB, MGMT, LOXL2, OLFML2A, TLR2, STAT1, SQLE, IGF2, STK17B, SPARC, MAPRE1, ACKR1, SERPINE1, EPDR1, CLU, JAG1, CPZ, MYOC, C2CD4B, ISG15, YTHDC1, MIA, CHD1, CYP7A1, UGCG, EPSTI1, ADAM12, PNISR, SERPINE2, ISLR, BMP7, UBALD2, ANGPTL2, LTBP4, SLC38A10, BIRC3, ACKR3, PODN, FSTL1, FBN1, COL5A3, SH2D6, JPT1, VCAM1, SPI1, CTSC, CHD9, SERPINH1, IFIT1, AHI1, ZRANB2, ZFP36L1, PTBP3, SPOCK1, SLC2A3, MFAP4, BRD2, OLFML2B, VGLL3, COL15A1, CD163, MNDA, NEGR1, ADIRF, PHGDH, FBLN2, ECM1, AQP3, IER5L, RBM5, PDGFRB, PNRC1, P3H3, GRB2, VCAN, CTSS, ANKRD12, MAFF, TPM3, LAPTM5, RNASE1, NUFIP2, MT-ND5, VEGFA, BAZ1A, COL1A2, ACTA2, TUBB2B, PTGIS, CES1, TIMP2, ELL2, RPS7, SFRP2, P4HA3, TRA2B, SERPINB2, FNBP4, H2AZ1, PPP1R12A, TAGLN, NUPR1, CPXM2, SREK1, BTG1, IRF2BP2, COL1A1, LAMC1, TNXB, BDP1, HSPH1, MAP1B, ATP1A1, ANGPTL1, CYBRD1, RAP2B, TCF4, TXNIP, CYGB, TMEM243, PER1, DDX39A, TUBA1B, VASN, ACAT2, CILP, SARAF, RGCC, MCL1, SVEP1, NUB1, GUCY1B1, PELI1, DDX3X, RPL6, CFLAR, DCN, SFRP4, CKS2, AEBP1, HAS1, RPS27A, ID1, CTSZ, GALNT16, RARRES1, HSPB6, ICAM1, SLC4A7, SOD3, F3, STC1, EFHD2, NDEL1, ABHD5, NFKB2, GFRA2, GJA4, TENT5A, ADGRE5, THY1, CTHRC1, SPP1, PSIP1, METRNL, UVRAG, IL1A, C1QTNF1, MYO1B, HOPX, MYH11, CLEC2D, FGF13, THBS3, GLRX, RGS5, CD68, IL4R, DBN1, RNF121, ATP13A3, JUNB, PIK3AP1, IRF8, GIMAP1, GPC3, ADM, CREBZF, CREM, RNASET2, QPCT, OMD, MFAP2, PEBP4, NFKB1, LOXL1, FOXO3, MAN1A1, COX4I2, HSPD1, NT5E, CYCS, ZCCHC24, SFPQ, GPRC5A, PHC2, MRC2, ARID4A, RSRP1, CHD5, CD59, RGS1, AMOTL2, ITGB3, COL11A1, IRF1, NFE2L2, FAM111A, SRSF2, COL5A2, LITAF, OTUD1, COXFA4L3, MAP2K3, MPHOSPH10, C3, NRP1, MDK, C1QB, ANGPT4, CXCL12, RCAN1, FGF10, RAPGEF6, MKNK2, CXCL14, KBTBD6, COL6A1, RPLP1, F2RL2, CSF1, MFAP5, RPS15, CACYBP, RPS20, LRRC17, TNFSF15, S100A1, AKAP13, TOX4, LOX, MRPS6, DBNDD2, NIBAN1, FGF2, EIF1B, ETS1, CXCL10, ALDH9A1, REV3L, PRP4K, CYP1B1, GFPT2, PCOLCE2, SMAP2, PHACTR1, CTSH, GRIA2, SYNJ2, ADAMTS2, COL16A1, CALM2, MT-ND4, TGM3, TNFRSF1B, MAP3K8, SLC26A2, CTR9, MGP, CCL5, RBPMS, TOPORS, FGL2, CREBRF, CLDN11, CD46, NR4A3, UBN1, LGMN, NPM1, STX11, GPBP1, ABCA6, RETREG1, DDX18, IL10, CGREF1, FCGR2B, HSD11B1, PLIN2, ZNF800, CD53, ETS2, PLK2, CADM1, AQP9, KLHL15, SCRG1, IL6ST, THBS1, SLIT3, RCN3, CRIM1, ATP6AP1, PIK3R1, PDGFRL, RPS3A, HLA-DRA, MMP19, SEMA3B, SERTAD3, EEF1A1, REL, CDC42EP4, IGFBP4, NUCLEOLIN, POLR1F, MT-ND1, GLS, KIF1B, FAM180A, ITM2B, SAT1, TXN, TMEM100, RPL10, PLEKHO1, HBEGF, CTTNBP2NL, RENBP, FAM43A, GSN, CAVIN2, CCL21, PRRC2C, PNP, NTRK2, CTSA, PTGES, C12orf75, CTSL, ZC3H12A, IFRD1, RARRES2, FXYD6, PLAU, CEBPD, LIFR, HLA-DMA, RCN1, CHAD, SF3B1, CCN1, IL1B, PID1, STK4, PMP22, CSNK1E, RASGEF1B, ELF1, PRSS23, MT-CO1, CCL19, SPARCL1, CCL24, OSMR, TIPARP, ASPN, UBASH3B, CCND2, ZEB2, SNRNP70, PTN, CD86, C4A, ACTN4, PRDX5, TPM2, SLA, CCDC80, EFEMP1, MEF2C, CHORDC1, VCL, FBLN1, GLA, SPON2, COL28A1, FOS, PGRMC1, GPNMB, SERPINB1, SLC19A2, CD34, COL14A1, BST2, NAMPT, LGALS1, RAP1B, BNIP3, LCP1, RGS16, STK17A, RRBP1, ZFP36, TNIP1, SULT1A3, SOD2, FTH1, ATP2B1, ZFP36L2, CRABP1, CBX4, PTGER4, CXCL6, EBF1, CPXM1, RNF149, EML4, NBL1, RPL7, PYCR1, RPS19, CSRP2, MMP27, AP1AR, HLA-DRB1, COL4A2, EMP1, TOB2, FCN2, ARL5B, SZRD1, CTSB, IGFBP6, MYLIP, MGST3, CHD3, RPS8, SOX9, FMOD, PLXDC2, JMJD1C, TPM1, COL18A1, PDXK, NR4A2, ALDH1A3, CPM, FOSL2, MAT2A, FN1, SLC5A3, PRDM1, APP, CCL2, CPE, ARG1, PLTP, MT-CO3, FUBP1, IGFBP2, MT-ATP6, PDCD4, ACIN1, TYROBP, ARSK, FCER1G, SRSF1, RPL23, KHDRBS3, MMP2, ATRX, ALDH1A1, CREB5, GPM6B, COL12A1, TET2, GGT5, MT-ND2, MT-ND3, CCN5, TNFAIP3, SELENOM, BCL2A1, GPR171, DHRS3, EIF4E, APOD, FTL, MT-ND6, IL1RAP, DHRS4, LGALS3, PLXDC1, LUM, CRYAB, ID4, CD83, HMGN2, AK1, MIDN, RPL7A, N4BP1, LUC7L3, B2M, RHOC, SNAI2, CCN2, PHLDA2, MSN, HTRA1, CCSER2, C1QA, FOLR2, UTRN, AQP1, CLEC3B, RPLP0, CHPF, CEBPB, CHD4, FKBP7, M6PR, LAMB1, CDKN2C, CYTH1, SCAF11, ADGRD1, UNC119, PRELP, PRR13, TPPP3, AGO2, ITGBL1, PRKAR1A, LYPD2, NFKBIA, PLAUR, CHD2, ECM2, GPR183, ALCAM, NFIX, SYNE2, EIF2AK2, ARNT, PCF11, SRRM1, RASD1, FKBP10, DUSP5, CCL3L1, JARID2, SRSF6, COL3A1, HSD3B7, NPC2, IGFBP7, MBNL1, NLRP3, IL6, ADAMTS4, C1QC, CAPG, ACBD4, MRAP, RGS2, DKK3, S100A6, FABP4, CPED1, ADAMTS1, CBLB, PDGFD, KMT2E, RESF1, HMGN3, GCH1, MYLK, GGTA1, SEMA3E, RHOJ, TCN2, TXNRD1, ARHGAP18, VASP, MRC1, SEMA3C, RAMP2, RPL37, LAMA2, LSP1, STMN1, CCND1, PPARG, FABP5, KDM6B, TM4SF1, OTULINL, PI16, NFATC2, MARCKS, USP15, MMP23B, SRSF7, KCNA1, LAMA4, NT5DC2, AHNAK, ETV3, GPC1, IGF1, SCARA3, CD74, ZBTB1, SRSF5, JAK2, SRGN, CD9, COL6A3, ABLIM1, PDE4B, GSPT2, CXCR4, ZBTB7A, SLAMF7, CCNL1, MTSS1, TMEM150C, ADORA2B, B4GALT5, MAP4K4, LUZP1, ADD3, RASL12, PTMA, SIK1, GASK1A, SMARCA5, SUPT6H, PTPRC, YBX3, RELL1, PCOLCE, RPL32, SOCS3, COCH, HIF1A, AVPR1A, MED13, PPP1R1B, DDIT4, ID2, PEAR1, PMAIP1, ITIH4, RASSF8, EIF1, G3BP2, IFI27, POSTN, CAVIN3, ACER3, SLC25A36, BCLAF1, GAS6, NSD3, TPT1, CCL8, CASP10, CSRNP1, PECAM1, NUDT4, SERPINF1, PNN, TAMALIN, TGFB1, CAT, CD44, RNF19B, TMED3, CLEC11A, TSC22D1, UCK2, NFKBIZ, G0S2, IL34, GALK2, RASL11A, PTX3, KLF2, ID3, FXYD3, SLC39A8, RAB8B, EMX2, ATP1B1, ANXA1, CCL14, CXCL8, FZD4, PDE4A, RPL11, DUSP6, IFITM3, PEA15, IL1R1, RBPJ, GRN, TSKU, NOCT, PTPN1, DKK2, MSR1, VMP1, UBE2S, ARPC1A, CSTB, WTAP, IFI6, THBS2, ROCK1, DNAJA1

Column: Table_3.xlsx-Fibroblasts3_DEG-HGNC_symbol
Caption: expressed in >20% of the cluster, with |logFC| >0.25, and adjusted p-value <0.05 ( **Supplementary Tables 3**)  Click here for additional data file
Genes (500): ROBO1, SNAI1, PEA15, ID2, ZFP36, DHRS4, GRIA2, CDC42EP4, GADD45A, SLC3A2, JARID2, CD151, LOX, VASN, CTSC, IFIT3, CAMK2N1, UNC119, PMEPA1, LOXL2, CD48, NDEL1, MAFF, ACTA2, IL7R, S100A1, IL4R, KLF11, LSMEM1, PLPP3, TP53BP2, DYRK2, FOLR3, CDC42EP2, MPHOSPH10, PHACTR1, BRD2, RNASE1, ITGAV, CXCR4, MS4A2, GIMAP1, PPP1R12A, CD74, LAPTM5, PTX3, MSN, NIBAN1, DNAJB1, TMEM150C, CD46, CXCL8, KLF10, HNMT, TOB1, UBC, PID1, S1PR1, CLK1, RYBP, CD83, ID1, FOXP1, NFKB1, CD44, RNF121, DYRK3, GPC3, HES1, COL4A2, HSPA8, PLEK, SERTAD1, MEOX1, RGS5, CAV1, CCNL1, PTGFR, ZNF503, IGFBP5, IL1A, CXCL6, THBS2, GLA, PRDM1, TRIM47, CFD, CD86, EDNRB, ID4, MAGED1, BMP2K, ALDH1A3, SPON1, S100A4, MYOC, CYTH1, LCP1, CRY2, MRPS6, CBLB, BAZ1A, TENT5C, APOE, TSPO, CADM1, TPM2, PIK3AP1, CAVIN2, SRSF7, LIF, PIK3R1, SPI1, MARCKS, CTHRC1, ACKR3, GTPBP4, UGCG, HSPH1, CPXM2, TGFB1, EIF4EBP1, TRAF1, AGTR1, ZFAND2A, HLA-DQA1, VMP1, ARL4D, PNRC1, COL12A1, ATP6AP1, EFHD2, SFPQ, CCL3L1, TUBB2B, HLA-DQB1, IRF1, APOD, IRF8, ANXA8, SERPINB2, AR, RGS16, METRNL, HOPX, LITAF, ADIRF, TYROBP, RGCC, IGFBP6, ZRANB2, LRRC8C, PDCD4, SMS, SPTY2D1, CSTB, LENG9, IFI6, STX11, ALCAM, SOCS3, CYSTM1, TXNIP, ATP13A3, FABP5, EVA1A, AQP3, NLRP3, CHRDL1, MMP14, COXFA4L3, JPT1, ABCA6, EBF3, USP15, CXCL10, DLC1, ADGRE5, HMGN3, ATF3, C1QTNF1, IL6, CD248, FXYD5, TNFAIP3, RSRP1, AQP1, TNXB, GADD45B, PECAM1, EFNA1, TNFRSF12A, ETS1, AGO2, CYCS, ACKR1, PDGFA, NFKBIB, ARL5B, SOD2, HAS1, RBPJ, APOA1, CKS2, CSF1, HLA-DRA, CDKN1C, BAMBI, ATP2B1, HOXA5, SPON2, MAT2A, HEY1, PCSK1N, GRB2, GSPT2, UBB, B2M, ITIH5, IFRD1, KMT2E, DSTN, HMGA1, RRBP1, CTSB, CCL24, TET2, MFRP, ACTR3, SERTAD3, IL6R, IL1B, PTGS2, CD53, CLEC11A, PRP4K, TXNRD1, TIMP3, LTBP1, KLF5, PRDX5, DNAJB4, MYLK, CHL1, FOSL1, SLC2A3, YWHAH, STK17A, RHOC, MYL9, HTRA1, PPP1R1B, PHIP, DNAJA1, TM4SF1, MKNK2, DDIT4, NUCLEOLIN, POLR1F, CSRP2, LAPTM4B, COX4I2, ITIH4, C4BPA, PLAC9, FOS, KDM6B, KLF2, SLAMF7, MMP19, GLS, ETV3, LYAR, GLRX, CSRP1, ADD3, ALDH9A1, SRSF5, STC2, CRLF1, PLEKHF1, MX2, CD68, MTSS1, MFAP5, CD163, TIPARP, RASSF8, ADGB, IL1R1, GNPNAT1, THBS1, SNAI2, SCRG1, CXCL16, CXCL2, MT-ND2, GGTA1, PRICKLE1, PHC2, CYP26B1, WSB1, SLA, EIF4E, BGN, MT-ND3, JMJD1C, APP, PRRG4, RND3, M6PR, COTL1, SLC4A7, UBN1, SEMA3B, TNFSF15, CIART, SRXN1, WFDC1, PDGFRB, TUBB, INTS6, MFAP2, IFI27, ARPC1A, BAG3, PIM3, ADORA2B, TFPI2, LRRC17, CPM, BMPER, FSTL1, IRX3, DBNDD2, MRC1, RETREG1, H2AZ1, FOSB, MAPRE1, SPP1, CFLAR, PNP, GRAMD2B, ZFP36L2, SGMS2, ID3, P4HA3, REL, EMILIN2, DUSP1, FCER1G, PCOLCE, SRGN, NR4A1, VASP, NFIL3, EGR1, CACYBP, FXYD6, FCGR3A, COL6A1, SERPINE2, UCK2, LUC7L3, PRRC2C, TOB2, REV3L, VIM, TSC22D3, ANPEP, NPM1, CRABP2, ARC, SFRP2, SERPINH1, FGFR2, SEMA3E, SNX10, CDH11, HLA-DRB1, ACSL4, XKR8, PRSS23, SLC38A2, CREM, CPXM1, TICAM1, CST3, UTP3, CHD1, CD59, SPRY4, SERPING1, PTPN1, PTGES, PLEKHO1, MYH11, BIRC3, GSN, GPBP1, WTAP, GNA13, PDE4B, CSF1R, MAP4K4, CCL19, CDC40, EFNB1, RGS1, IL10, MT-ND1, DDX18, CCL2, FCN2, TOX4, CCND1, ASPN, ING2, FGF10, AIF1, NFKBIA, LUM, ZFP36L1, TNFAIP6, TMEM100, TNFSF9, JUNB, EBF1, TAGLN, CTSS, LTC4S, EZR, GPR183, PPIF, SRSF2, FBLN5, CHORDC1, ADM, MRAP, DKK3, CBX4, ABLIM1, WDR86, PPP1R15A, TMSB4X, IER5L, ODC1, TNFRSF1B, TCF7, RAP2B, BACH1, ANGPTL4, CCL8, OSR2, TNIP1, CCL5, A2M, MAP2K3, FXYD3, COL5A3, MDFIC, EIF1B, ATP6V0B, F3, MSR1, MAP3K8, KAZALD1, NFKB2, MMP23B, TAMALIN, PDXK, RESF1, MIDN, FXYD1, PTMA, PPL, ACBD4, HLA-DMB, CCL21, CHST3, PRKAR1A, TMEM52, ICAM1, SFRP4, DCN, FTH1, CYP1B1, CPEB2, CYGB, SPARCL1, PHLDA2, KLF4, MEF2C, ALDH1A2, LMNA, CD9, MMP2, PDLIM1, C4A
